Source: Rummagene, which extracts columns of genes from supplementary tables. Genes are given as human symbols even where the study used another organism, and not in the table's order.

Genes (14): CCR1, CD33, CEBPE, CLEC6A, CYTH4, GIMAP2, GPSM3, ITGB2, MYO1F, NCKAP1L, PPM1M, SIGLEC7, SIGLEC9, TYROBP
Column: mmc9.xlsx-Sheet1-Table_S3_15_nearest_neighbours_based_on_single_cell_type_RNA_expression
Caption: Supplementary data 9

Paper: PMC9508481
